Paper: PMC12227528 (part 1 of 3)
Source: Rummagene, which extracts columns of genes from supplementary tables. Genes are given as human symbols even where the study used another organism, and not in the table's order.

Column: 41467_2025_Article_61184.nxml--Antigen
Genes (9): MBP, SOX2, BCL11B, MEF2C, EOMES, SATB2, AQP4, HOPX, PGK1

Column: 41467_2025_61184_MOESM5_ESM.xlsx-iASD_Velmeshev_et_al_2019-gene_ID
Genes (468): SUGP2, ROBO1, EYA2, GABRG2, CSGALNACT1, PACS1, INPP5D, CHCHD2, NOVA1, UNC5C, RGS12, SYK, DIP2B, CACNA2D3, KLHL32, FAF1, TNRC6A, SLC35F4, RALYL, ARPP19, NCAM2, SV2A, BRINP3, KCNJ3, BBS9, ELAVL1, ATP1A3, CPE, NRF1, SLC2A13, PKIA, TRMT9B, ARHGAP26, FNDC3B, LHFPL2, COXFA4, LRRN3, TCEAL2, GRID1, SLC22A10, WASF2, CAP2, AFF4, G3BP2, PDE4DIP, ATP1B1, FAM171B, KIFAP3, FBLN1, UBA6, USP53, CD14, MARCHF1, H3-3B, ANO3, ANO2, KLHL9, CNTN3, MYOF, GABRG1, PTK2, OLIG1, FBXL17, GUCY1A2, REPS1, TCF25, CMSS1, NLGN4X, KCNC2, ZFYVE28, CTNNA1, MYL12A, NELL1, MSMO1, RNF11, ARID1B, CFL1, ZDHHC21, THRB, SUMF1, RICTOR, KCND2, GNAQ, CDH2, TOX, AUTS2, SYN2, CELF2, MEF2C, CAMK4, FBLN7, RBM6, CDH10, FDPS, PTEN, TENM3, PTBP2, PPFIA2, CDC42SE2, TNRC6B, DYNC2I1, ELAVL4, BCL11A, RFX3, SEPTIN11, TYW1, CKB, MAP2, EPHA7, PPM1H, LRBA, FRMD3, RAP1GAP, SSH2, RPL8, KCNH7, GABRB2, OR2L13, FNIP2, LTBP1, DPYD, AP2S1, CSRNP3, DDRGK1, PDCD6IP, NEGR1, CAMK2N1, COX20, EPB41, NHSL1, PHF24, PIP4K2A, MPPED2, MAGI2, ARHGAP32, FSTL5, STXBP5, RAB3GAP1, CDC27, FTH1, SH3D19, SMAP2, RIMS2, KLHL1, SCN3B, A2M, BICDL1, LUZP2, BPTF, SEMA6A, RBMS3, STK33, GABRA5, ARHGEF7, GNG7, SLC39A10, NCAM1, ELAVL2, COX5B, KAZN, SAMD4A, CDKAL1, MBNL1, MYO1E, ALOX5, RPS19, EPHA5, MLLT3, PPP3CA, SLC22A17, RASGRF1, HDAC4, RAB3C, LPAR6, AOPEP, VAV3, PRTG, TRAF3, CCSER1, SLITRK4, PALS2, MAPK1, CES4A, SLC8A1, NRXN1, VTI1A, ADGRL2, UBB, AHI1, ATP5MC3, HSP90AA1, NFKBIA, NTRK2, ASIC2, ZEB2, ZMYND8, GRIA2, CDH20, CDC37, CYRIA, STX7, NUMB, PUM1, FYB1, RAPGEF2, SCN3A, GRIA4, HNRNPDL, MX2, VPS35, ELOVL5, CARMIL1, WBP2, LRRC4C, DLC1, LAMA2, NPL, VWA8, RAB3A, EML6, RIMS1, LRP4, CCND3, ATP2A2, GRIK1, GRID2, CSDE1, NFIB, GRM3, SEPTIN6, ERBB4, SPAG16, SYNPO2, SORBS1, PDZRN4, SLC9A9, ZBTB44, ABCA2, PDE1A, GLRA3, NHLRC2, MGST2, NSD1, LMO3, SLC15A2, HINT1, BEX3, SOX5, SORBS2, CHL1, SATB2, EPHA6, PEBP1, PRR16, GGT7, IQSEC1, ZNF804A, NCKAP5, ACAP2, CNTN5, SPIN1, COL5A3, TCF4, ACER3, SIK2, SESTD1, EGLN3, PLEKHA5, FZD3, FYRD1, SERINC1, CDH9, GPX4, ATP8A1, SRRM4, GPHN, STXBP6, OLFM3, JAK2, RAPGEFL1, SSBP2, NFE2L2, FBXL18, ANKS1A, CDC14B, UBE2E3, FRMD6, SMAD2, ZBTB20, RPS15, DACH1, SNRNP70, ZNF483, NRN1, TXNIP, CXXC4, DCC, MMP16, CIRBP, GABRA1, VSTM2L, RORB, DENND3, USP9X, APLP2, KANSL1, COL26A1, RPLP2, FUT9, GABARAPL2, ZFR2, LUZP1, SFPQ, STAT3, CEP112, RELN, GARNL3, BDP1, SLC30A10, NKAIN3, C10orf90, PTMA, COX4I1, FAM169A, DGKZ, ZNF365, AKAP12, CYP20A1, MROH1, KMT2E, PPP2R5E, GRIA3, BMPR1B, MGAT4C, ST8SIA3, COL4A3, EDIL3, IGFBP5, NEDD4L, ZNF208, CACNA1A, CDK5R1, BEX1, LST1, GOLGA8B, HIF1A, COL24A1, BMERB1, PDZD2, KIAA0232, GALNTL6, ZNF385B, PPFIA1, PLPPR4, SPDYE2, CHSY1, PLPPR1, SLC6A12, PRDM11, RAD51B, PTPN13, NLGN1, IMMP2L, INTU, CAPZB, EMX2, TBC1D5, TMEFF2, ATRN, SYT17, TOX3, ADGRB3, ATP5IF1, SCAF11, IPCEF1, LINGO2, HPGDS, ST6GAL2, CSMD3, TMEM131, L3MBTL4, SYNPR, PTGDS, SEPTIN8, RSRP1, LRRTM3, NPTX2, GAD2, HS6ST3, MAGI1, PKP4, TACC1, RUNDC3B, MAPRE2, CHSY3, AKAP9, CEND1, FARP1, GBE1, CABP1, RPL34, RBFOX3, EIF1, PCSK5, TMIGD3, TTF2, SLC7A14, UNC13B, ASCC1, KCNH5, LUC7L, VWC2L, CADM2, FOXP2, ARX, GABRB1, SSX2IP, NFIA, CELF4, EHBP1, GSK3B, BCAS3, FAM177B, ELL2, SLC4A4, NCOA2, SLITRK5, NCK2, ADGRL3, PTPRF, GPM6A, PLCH1, QTRT1, PLA2G4C, STK24, HLF, PLCXD3, PIP5K1B, FLI1, PLEKHG1, STX1A, AK5, GPATCH8, DPYSL2, DENND4A, LRRFIP1, GAB1, PDE5A, SAT2, NDUFB2, FAM153A, EDNRA, DUS2, ZNF609, RIN2, HS3ST5, PURA, LRRC3B, FEZ2, SH3TC1, FIGN, NALF1, TET2, USP34, HTR1E, ST3GAL5, PAQR8, CNTNAP2

Column: 41467_2025_61184_MOESM5_ESM.xlsx-iASD_Velmeshev_et_al_2019-Gene_name
Genes (467): LRBA, SEPTIN6, SCN3B, ADGRL2, STK33, NUMB, STAT3, A2M, FYRD1, NFE2L2, PLPPR4, DLC1, CDC42SE2, KLHL32, RORB, CDH2, SLC22A17, ARPP19, LHFPL2, GABRG2, TTF2, CDC27, BBS9, RGS12, RPS19, SYT17, LRRFIP1, EYA2, ANO2, SORBS1, KLHL9, PPM1H, FBLN7, ZBTB20, ATP2A2, RAP1GAP, ARHGAP32, EDIL3, VTI1A, NRXN1, ELOVL5, KIFAP3, PHF24, FOXP2, COL24A1, PLPPR1, ELAVL2, MYOF, ZFYVE28, AFF4, NLGN1, CES4A, VWC2L, LINGO2, STX1A, SFPQ, AOPEP, PKP4, PTK2, C10orf90, UNC13B, TYW1, RAD51B, ARX, BCL11A, CFL1, MEF2C, MAPK1, CKB, GSK3B, BMPR1B, ELAVL1, HS6ST3, TMEFF2, TNRC6A, DUS2, RBFOX3, KCNH5, CDC37, ZDHHC21, LUZP1, EPHA7, FTH1, TOX, THRB, LST1, GRIA2, NTRK2, PTMA, INPP5D, EDNRA, RPL34, APLP2, L3MBTL4, SEPTIN11, SORBS2, PPP3CA, SLC8A1, PPFIA1, KCNH7, SEMA6A, VSTM2L, EPB41, KCNC2, MBNL1, CEND1, BRINP3, SLITRK5, CCSER1, PDCD6IP, SAT2, SLC2A13, SPAG16, TCF4, VPS35, PURA, INTU, TXNIP, CELF2, CHSY3, PRDM11, COXFA4, UBB, GALNTL6, MAPRE2, ALOX5, NPL, TNRC6B, ANO3, ZNF365, MX2, RELN, STX7, GABRA1, LPAR6, BEX3, EIF1, PIP5K1B, FLI1, SPDYE2, RBM6, MAGI2, DENND4A, SLITRK4, NELL1, RFX3, HLF, HDAC4, RSRP1, GRID1, SIK2, PRR16, CMSS1, RPL8, DENND3, TCF25, KANSL1, GABARAPL2, SLC9A9, PDZRN4, SYNPO2, ABCA2, CACNA1A, GRIA3, KAZN, DPYD, PLCH1, USP53, MYL12A, GABRB2, FBXL18, FUT9, SLC6A12, SATB2, FNDC3B, RAB3GAP1, FIGN, NLGN4X, TRMT9B, ARHGAP26, IPCEF1, COL4A3, AKAP12, STK24, FZD3, FRMD3, SLC4A4, HIF1A, IMMP2L, SLC15A2, PLA2G4C, FRMD6, HINT1, SERINC1, MROH1, NPTX2, CNTNAP2, CSRNP3, KCNJ3, ARHGEF7, GABRA5, RAB3C, FAM171B, SV2A, SYN2, TMIGD3, GABRB1, CIRBP, CDC14B, ATP1A3, FAF1, RIMS1, SPIN1, FARP1, DGKZ, NRF1, NKAIN3, KIAA0232, RBMS3, HPGDS, GABRG1, ST3GAL5, BCAS3, NCK2, CTNNA1, RPLP2, HS3ST5, LRP4, PPP2R5E, FDPS, ZMYND8, PPFIA2, PAQR8, LMO3, GOLGA8B, LTBP1, HTR1E, LUC7L, SLC30A10, ZNF483, REPS1, PTBP2, KMT2E, TENM3, ERBB4, PIP4K2A, CSMD3, GPATCH8, SSH2, PLCXD3, CSGALNACT1, CDH20, RIMS2, GAD2, UNC5C, SMAP2, COX4I1, TET2, VAV3, ATP8A1, CADM2, FEZ2, ZNF385B, FBXL17, CELF4, CNTN3, NDUFB2, RUNDC3B, SRRM4, SYK, CHL1, NALF1, RNF11, MSMO1, CDKAL1, NSD1, BMERB1, ST8SIA3, ZNF804A, ROBO1, GPM6A, STXBP5, RAPGEFL1, EPHA5, G3BP2, PRTG, SAMD4A, LRRC3B, NCOA2, GBE1, FNIP2, AHI1, PACS1, AKAP9, ATP5IF1, ZBTB44, PLEKHA5, COX20, GARNL3, NHLRC2, ARID1B, MPPED2, GUCY1A2, RALYL, ELL2, SCAF11, MMP16, EGLN3, LAMA2, SEPTIN8, BDP1, SOX5, CARMIL1, SESTD1, CDH9, NEGR1, MLLT3, USP34, NOVA1, HNRNPDL, BEX1, ADGRL3, NRN1, MAP2, SSX2IP, SMAD2, FYB1, FAM169A, CACNA2D3, CNTN5, ZNF208, GRIK1, DYNC2I1, PTPRF, MGAT4C, PDE5A, GRID2, CSDE1, RASGRF1, TCEAL2, MYO1E, CYRIA, NFIA, CHCHD2, SLC22A10, ASIC2, NHSL1, GNG7, ZFR2, PLEKHG1, GPX4, OLIG1, CEP112, TBC1D5, TOX3, BPTF, TACC1, NCAM2, ATP5MC3, GRM3, NFIB, OR2L13, CCND3, GNAQ, CHSY1, STXBP6, COL5A3, LUZP2, UBE2E3, FSTL5, TRAF3, DPYSL2, MARCHF1, NCAM1, FBLN1, EPHA6, CYP20A1, MAGI1, SLC39A10, ACAP2, KLHL1, IQSEC1, ACER3, AP2S1, PTEN, FAM177B, PDZD2, COL26A1, ATRN, SYNPR, RPS15, CAMK2N1, PEBP1, CDH10, CAP2, DCC, PTGDS, UBA6, RICTOR, SCN3A, WBP2, TMEM131, ZNF609, ELAVL4, CAMK4, CABP1, LRRTM3, NFKBIA, GAB1, SUGP2, KCND2, PKIA, MGST2, BICDL1, FAM153A, DACH1, ATP1B1, ST6GAL2, ZEB2, ASCC1, AK5, SH3TC1, COX5B, ADGRB3, LRRN3, DIP2B, RIN2, CDK5R1, GRIA4, PUM1, NCKAP5, PDE1A, NEDD4L, HSP90AA1, LRRC4C, RAPGEF2, WASF2, DDRGK1, CAPZB, CD14, SNRNP70, GPHN, EML6, EHBP1, H3-3B, JAK2, VWA8, QTRT1, PTPN13, EMX2, CPE, GGT7, ANKS1A, PCSK5, SUMF1, SH3D19, RAB3A, CXXC4, GLRA3, OLFM3, SLC35F4, AUTS2, IGFBP5, SSBP2, PDE4DIP, SLC7A14, USP9X

Column: 41467_2025_61184_MOESM5_ESM.xlsx-dup15q_vs_iASD_overlap_by_cell-Gene
Genes (85): CDH9, PRTG, PRDM11, PDE4DIP, COL26A1, ANO2, ELL2, CELF2, MLLT3, SLITRK5, SLC9A9, EDIL3, PIP4K2A, IGFBP5, CXXC4, KCND2, MBNL1, SPIN1, GABRA5, BCAS3, TOX3, KCNJ3, A2M, ZNF365, ANKS1A, PACS1, SMAP2, RASGRF1, MAPRE2, NHLRC2, CHSY1, NRN1, NCK2, GOLGA8B, CABP1, DDRGK1, NFIA, SORBS1, CHL1, LAMA2, NEDD4L, PCSK5, CACNA1A, RBMS3, MGST2, LPAR6, CES4A, SSBP2, FRMD3, EGLN3, CNTNAP2, PPM1H, RSRP1, FNIP2, RAB3GAP1, AKAP12, CAMK4, STXBP6, MGAT4C, GRIA4, GRIA3, DGKZ, LMO3, SLC22A10, VAV3, FRMD6, DPYD, MAPK1, RPS19, STAT3, RALYL, BRINP3, RAB3C, CIRBP, TRAF3, LUZP2, HLF, STK33, PTGDS, COL24A1, ALOX5, AHI1, CNTN5, UBA6, FARP1

Column: 41467_2025_61184_MOESM6_ESM.xlsx-Dup15q_organoids_DEG-gene
Genes (1585): PRDX1, EPB41L3, NDUFB4, TEAD2, SNCAIP, BUD23, SMARCC1, POMP, CTTNBP2, ITGB1BP1, BRI3, PRPF8, ERP29, RFC2, ARF5, MARCKS, DLX2, ADGRV1, PHACTR1, SRSF6, RRP15, RPL23, ATP1B1, UBC, ING2, INPPL1, FSD1, NARS1, SRP54, COL4A6, MCUR1, ECI1, SFRP2, DDX5, OLA1, CRMP1, FHL1, SRPK2, TSPAN4, NDUFC2, PLCG2, SNCB, SESN2, CHD7, IGSF21, ARX, PAICS, GFAP, BCHE, EBP, PNMA2, CCT3, FILIP1, NUP58, FADS1, NOC2L, ATP5MK, POLR2J3, MAP9, PSMD4, DNMT1, MACROD1, MMP24OS, TOP1, CDH13, AMMECR1, SMS, CIAO2B, SNX7, SF1, TP53RK, PCBP4, AGPAT2, ABCF2, AIG1, SERINC2, BCL11B, ATP6V1D, CNRIP1, EIF3B, SBK1, TRMT9B, SNF8, HNRNPA1, MESP1, ADAMTS6, BOLA2, CMC2, MAP1LC3A, CORO2B, NKAIN2, H1-2, CCNL2, RAB3B, CPNE1, HAUS1, COX7B, EVA1C, MACROH2A2, MGAT4C, AASDHPPT, NIPA1, UQCRB, SFPQ, LGALS1, CSTB, STK17A, CDH2, SHMT2, GOLGA8B, PLOD2, AP1S1, CDKN2D, FOXP2, LRCH2, CHD3, ENSA, PPP2CA, CHRDL1, ATF7IP, ITGB8, NTRK2, SELENOH, GCDH, NUMB, SSB, CFAP298, CMBL, FLNA, TRIM13, TCEAL1, SUZ12, GDAP1, HSPB1, SLC2A1, LDHA, LRRN3, ITM2B, NEUROD1, QKI, RSL1D1, FKBP1B, NELL2, ZRSR2, NME1, JUNB, BLCAP, TNRC18, ECEL1, HILPDA, RHOA, MAP7D1, COX16, MDH1, SPIRE1, SSBP3, TSPAN13, EMX2, LMNA, CXCR4, IDH1, AP1S2, AMBN, SSBP4, RHOBTB3, ENO1, STMN2, NUDT1, NPY, ID3, PIK3R1, PCLAF, SREBF2, SARAF, LAMP2, SLC4A4, RRAS, KAT6B, ATP6AP2, CDON, RNASET2, CPXM1, ATP6V0E2, PFKFB3, SMARCB1, TMEM121, GRIA4, SLITRK5, GNAL, PPIA, OAF, TUBA1A, RBFA, PRCP, SALL1, WBP2, SOX5, HSPA9, ACYP2, CITED2, UPK3BL1, GHITM, TMEM158, ATIC, FAM171B, WDR73, CFAP36, CPSF6, CISD2, MTSS1, EIF1AX, TFAP2C, FOSB, FXYD6, KIDINS220, LRP1, NUP93, GPM6A, MIF, LRRC7, PTPRD, SPTAN1, PAK1IP1, KDM3A, GADD45G, PKIA, CCND1, CLTC, YEATS2, DDR1, GPI, MYCN, AFF3, PRMT1, KCMF1, UBB, TSPO, EEF1A2, PSMB4, RBBP7, TCEAL7, RAB12, CNIH2, TGS1, PCDH10, TANK, GPATCH4, CDK16, BHLHE40, NSG2, CRELD2, RBM3, NEUROD2, SYPL1, ACSL4, TRA2B, SHF, KAZN, NHLH1, APIP, CDC37, CACHD1, RPRML, AMER2, HSP90AA1, SNRPB, MT-ATP6, AK4, AKT3, WASF2, NSMF, CARS1, NEFL, MT-CO2, EEF1D, TUBB, BBC3, ARC, KLHL23, IGFBP5, ATF4, KLF7, MSX1, SLC1A5, SHTN1, SFRP1, MAGEH1, FGF12, DLX5, GTF2I, WDR74, WSB1, SLC75A1, EEF2, PRRT2, POLR2B, PGAM1, MTMR4, CCAR1, TAGLN3, PMAIP1, SMARCD1, CXXC5, DOK6, NOL4, DLX1, FOXP1, RIMKLB, NAA38, MOB3B, BEX5, AGAP1, UPF3A, IGF2BP1, SINHCAF, MAP1B, NOP58, CYTH2, SNX3, EGLN1, SELENOP, BRINP1, MYT1, FAAP20, KHDRBS3, CPEB4, MTHFD2, ANXA5, CISD1, WNT7A, MT2A, C12orf57, PDS5B, CALY, EHBP1, PPP1R1A, VDAC1, MRPS26, RIMKLA, NUDT5, RCOR2, SLCO5A1, NDUFA11, FGFR3, UNC5A, RRP1, TMEM97, SPATC1L, JUN, HERC2, NIP7, INAFM1, KDM4B, EIF2S2, ALDH2, SEC62, TMEM167A, H4C3, MCM5, CALR, HELLS, ZNF608, E2F5, TRIM24, UBE2D3, PRDX4, SCAND1, DHTKD1, PDP1, MRPL32, MFAP4, PDK1, DLX6, CCN1, LIMCH1, PAX6, RNF182, POP7, PLAAT3, MXD4, SUGP1, HCFC1R1, HERPUD1, RGS20, GAPDH, ZCCHC17, PLEKHA5, RBM23, HES6, DNAJA1, FGF11, PHPT1, CTSC, RYK, KIF1A, CHD9, CTBP2, BNIP3L, MASP1, CAT, COQ4, TARS1, EML1, DOK5, CLIC1, GPM6B, PHYHIP, EPS8, WLS, RGMB, HLA-B, PTGR1, HSD17B10, INHBA, TRMT112, ATP5ME, ELAVL1, MTPN, MEST, MANF, SH3KBP1, RRAGD, TUBB4B, ARK2C, MTCH2, HPCAL1, CEP15, BTBD17, SHC2, CASK, SCD, SP9, SNTG1, GTF3C6, MVD, APOO, PXDN, LIFR, IFRD1, ARFGAP3, SCG3, SNRNP27, RGS6, ACTR3B, ZNF397, SSBP2, RBM4, CD151, YBX3, RNMT, SENP6, KIF26A, EIF3A, RBFOX1, FUNDC1, RPL36AL, ADGRL3, TTC1, HSD17B12, NME3, GPATCH2, EMP3, ACTL6A, SSR3, MCM7, KLHL35, STMN4, CCDC167, SPINT2, CHPT1, RPS29, MORF4L2, KIAA1191, ZNF706, GPC2, DACH1, SSU72, LMO1, CACNG8, FLRT3, FBXW7, ATP1A1, GABARAPL1, COTL1, PDGFC, APBA2, CD59, CAMK4, PITHD1, POLA1, MACROD2, NDUFA3, CIRBP, SLC39A6, PFKP, CARS2, NDUFB8, IFI44L, NASP, RAB1A, GIPC1, SERBP1, REC8, TCF3, RGMA, BNIP3, AKAP8L, CELF4, PHIP, KIF5C, LAMTOR4, DDX46, GNAI1, ERC1, PNPLA3, EIF1B, PKIB, FUS, RASGRP1, GAP43, RPS27L, NGEF, PSMD14, CD47, CCT4, TSPAN18, MRTO4, PRKCA, IPO5, DDT, NHLRC3, ADSL, PTGR3, MAP1A, TMEM132A, PHGDH, PSAP, TOLLIP, ADNP, RLF, PIR, NEFM, SEMA3C, POFUT4, VEGFB, MT-ND4, TSC22D1, MRPL21, SATB2, SNAP25, ZNF75A, CLDND1, KIF3C, HK1, TXN, TLE4, TCIM, KLHL24, SVIL, TSPAN7, SRSF5, RDX, VARS1, CHURC1, ARPP19, DNAAF2, PLAGL1, CYSTM1, DPYSL2, HSPA5, NPM1, CAMK2B, EWSR1, APEX1, PINK1, SLC38A1, YARS1, RIC3, MDFI, ZNF346, KIF15, ABRACL, ANKS1B, RPS16, PA2G4, CYBA, SHISA2, GNG8, ENC1, BTF3L4, PEA15, HNRNPA0, DCLK2, MRPL33, DDX39B, MT-CO3, SOX4, TMSB15A, MGLL, ADM, ALKBH5, ANGPTL1, RPL10A, MPPED1, GGCT, RNF141, ALPK1, SRRT, TIFA, ZNF286A, CDK5R1, CXXC4, CRIP2, PDZRN3, DHX40, CCDC14, LTAP1, NCAN, ARPP21, CCNI, PSMD2, PRPSAP1, MRPL17, PFN2, SLC25A3, NDUFC1, ANKRD37, MIMS1, COL4A2, CLASP2, DLL1, NONO, BCAP29, RAP1A, ATP1B3, AIP, MTAP, SGIP1, CADM2, JPT1, B3GAT2, ARG2, CDK4, FAM184B, RUVBL1, CCSAP, RBMX, APP, LTBP4, AMZ2, CALM1, PDIA6, SECISBP2, CCNH, DMRTA2, FEZF2, TMEM47, ATP6V0B, SRSF10, PDE2A, EGLN3, AKIRIN1, CLU, BAZ2B, TSHZ2, ZNF37A, MINDY2, ERCC1, FKBP1A, CDC42EP4, RHOB, ARL17B, HLTF, SLC25A1, ADCY1, HNRNPH1, IP6K2, MAGED2, SLC2A3, KDELR2, RPL4, SYNDIG1, KIAA1217, SUB1, ZNF609, NSG1, DMRT3, SALL3, RGS16, RUVBL2, XBP1, ADGRL1, BSCL2, FARP1, CD99, RPL12, SGCB, AKIRIN2, BCL11A, SF3A3, PLGRKT, PDE1A, NEUROD6, BMP7, MSI2, DAB1, NXPH4, AKAP12, TLE2, SEC11C, MYEF2, MAP4K4, PTN, ARID5B, MXI1, BAX, DDAH1, TAF7, CANX, TUBA1B, CCNG2, ERI3, VEPH1, COMMD3, CAP2, CECR2, HLA-C, SLC16A1, HMGCS1, TUBB2A, SH3GL3, LGALS3BP, YTHDF2, MAGEF1, SAT2, TET1, RPS19BP1, MXRA7, CACNA2D1, USP1, TAF1D, EIF5A, MT3, CLNS1A, PABPC1, TCEAL4, RETREG2, LMBR1L, HECW1, ILF2, MEX3A, TP53I11, FAM199X, HLA-A, VEZF1, CAMK2N2, ID2, HNRNPAB, CAMK2N1, OLFM1, RPS10, TUBA1C, RSBN1, RPS26, TCEAL8, SLC25A4, FOXP4, EXOG, GTF2F2, STC2, BOC, CCT2, HSPH1, TRAP1, FABP7, SUMO2, DHRS7, NAPRT, ANKRD11, CTNNB1, MFAP2, ZFPM2, NEUROG2, HTRA1, H3-3A, SOCS3, TUBB2B, THSD7A, CHST2, NFIA, DNAJB2, TMSB10, PPID, COX14, LMNB1, PPM1K, SOX11, SCOC, MED28, ANKRD28, HSPA1B, RRS1, MEF2C, MUTYH, OBSL1, GNPDA1, HES1, ST8SIA5, ZC3H8, PPP2R2B, FRRS1L, RPS6, SRM, EFNA1, CEP170, SLC17A7, ANKRD12, ASIC1, COX17, CEMIP2, CNTN2, PHLDA3, VEGFA, TAC3, PTMA, RTN3, PLS3, PDGFRB, TCEAL3, AKAP9, OTX1, PNN, SMOC1, PTTG1IP, SRSF7, SOBP, PHF14, UBTF, MRPL18, C1orf216, FZD2, ANK3, ARL4D, NKAIN4, RAB3IP, LGALS3, IAH1, FYN, DCLK1, PHLDA1, SYNE2, NOP56, KPNA3, UBE3A, C1QTNF4, HES4, REST, CKS2, PUF60, GFPT1, TRAPPC12, IFITM3, H1-0, PDCD4, GPC4, CHST1, EMX1, NICOL1, COPS8, LIMD2, HNRNPF, RAD23A, SLC1A3, CHPF, GNB1, IRF9, GNL3L, BOP1, SEC61G, NHSL1, PGAP1, RPS6KL1, SLC25A33, MT-ND6, ACAP3, ZNF703, CNPY2, TIAM2, CTPS1, SMARCA5, ARMH4, ZNF579, DBP, TUSC3, TOP2B, SYT1, NCKAP5, ENDOG, EIF4EBP1, KLF6, SEZ6L2, CTNND2, MSMO1, HMGB2, PLPPR1, IFT57, SIGIRR, EPHA4, PLCB1, CHKB, FAM89B, FADS2, KIF5B, RAB4A, CCDC71L, ZNF462, JPH4, ZBED11, LARS1, DDIT4, C11orf96, LSAMP, TCF4, NREP, SLC25A6, MAFF, CROT, SDC2, RCN2, GINS2, CAMKV, DBNL, IARS1, UCP2, DKC1, CHEK1, APMAP, HACD3, SETBP1, KCNG1, MARCHF6, RSL24D1, WDR46, TNIK, RAB11FIP2, SMARCD3, L1CAM, RCN1, SAMD4A, ODC1, ADGRB2, SREK1IP1, AGO1, ZBTB16, GAS1, PSMD6, GSTO1, MYO1B, CCNB1, NR2F2, VRK1, GJA1, SCRN1, ATP1B2, CDC20, PTOV1, APRT, LMO4, EEF1B2, MID1, OAT, TFRC, CYP51A1, SIRT2, MRPS7, HMGA2, MAP1LC3B, RAB3A, SHB, CNTNAP3B, BHLHE22, HNRNPA2B1, GRIN2B, BEX2, CRABP1, LEF1, ITGA2, EIF2S3, MMADHC, HSP90AB1, USP11, CHCHD10, SERP2, PLAG1, SDF2L1, TBCC, NIPA2, UGDH, GADD45A, DLGAP4, TMEM163, COPS6, TBR1, SSX2IP, ALG8, HNRNPR, LONP1, DDX1, TJP1, PCDH9, ZNF248, RAB9A, SMAP1, JAK1, CCSER2, CDKN1C, ANKRD29, CNTRL, GNAI2, MRPS35, SEPTIN9, WSB2, GLCCI1, SESN3, PHACTR3, MYO10, ZKSCAN1, RFK, SMIM20, SWI5, NDRG1, EIF5, SYAP1, MCM3, ZNF195, ID4, PRH1, RPL22L1, SRGAP1, LAPTM4B, NKAIN3, NOL11, B3GAT1, WNT7B, LMO3, FTL, NRXN3, SVBP, INSM1, DNAJB1, XKR4, CCDC107, RAN, USP9X, ROGDI, ENAH, MTHFD1, FAM107A, VDAC2, DNAJC1, ISOC2, INTS11, SLC5A3, PPP3CA, DBI, NFIB, PAIP2, MLLT11, NRG1, PCYT1B, CARHSP1, RNF24, DYRK2, ZFP36L2, PGK1, CHL1, NRN1, NT5C, PCM1, IGF2BP2, ERO1A, AASS, CADPS, PAK3, EMC7, TMSB4X, NOTCH1, CES4A, ACBD6, KLF13, OSTC, ABHD6, BEX1, PTPRZ1, GABRB3, TUBB3, SAT1, ANAPC11, MYO5B, APLP2, PDLIM4, EMC4, NDUFA1, MORN4, CHMP2A, CDKN1A, FTH1, SLC4A7, SRP19, HSPA8, RPS3, SOX6, DECR1, PRPF19, LOX, BLVRB, ZNF146, BRSK2, ATP6V1F, ACSL3, ZC3H15, GCSH, EFNB1, TTC19, PUM1, LRRC3B, PLPPR5, HES5, MZT1, KANSL1, VAMP2, SSRP1, HS6ST2, CCZ1, TCEAL9, HEBP1, MPPED2, TXNIP, PLK2, ETFB, EPHA3, RAB31, MAT2A, ASPSCR1, PIP4P2, AKAP7, DAD1, SBDS, NDUFB5, CYFIP1, BZW2, RPL3, MACROH2A1, UBA2, PGP, TAGLN2, CRYM, POGZ, CSRP2, IFI6, IDS, VIM, TRPM3, SELENOM, HSP90B1, WASF1, EOMES, DCX, LEMD1, HSPE1, OSBPL1A, ZNF667, CTNNAL1, ARID4B, DDIT3, CDC42EP3, NARF, ELAVL4, FASN, XPR1, BPTF, TMEM14A, SLC12A2, ATP5F1B, RORB, IER5, CNKSR2, NBEA, SRI, THRA, ING3, ADISSP, KLHL29, CHST8, NES, RBP1, ADGRG1, TMEM230, NRP2, ANK2, HMGB3, GNG2, GNG4, DDAH2, DUSP1, HDDC2, TRMT10C, CST3, ST18, MCM2, ZNF714, ATF5, PLPPR3, KHDRBS1, RPS4X, TRIB2, MPC1, ETV5, PHF23, ARL3, SERPINE2, WDR1, WWTR1, NDRG4, PAFAH1B1, USF1, NR2F1, RAMP1, XPOT, GAD2, BLOC1S1, GDAP1L1, TPX2, CENPV, ELAVL3, PPP1R10, GSE1, GUK1, YIPF6, INSIG2, SH3BP5, ELP5, TMEFF1, TNIP1, SERINC5, CDH7, LHX2, MPC2, TUBGCP5, NHP2, CTSF, ATG12, SLC7A5, SYT13, ATP1A3, HMGN3, TMEM263, BRD3, FOXO6, SRSF2, LRRN1, EBPL, DST, CCT5, LITAF, GNG5, MAFG, TOMM6, H2AC25, EEPD1, ARL4C, TIMP2, GLUL, NNAT, EHMT2, AGPAT4, HK2, G3BP1, BID, CCND2, PGAP4, PSAT1, TMEM123, PRPF40A, BEX3, GRIK5, ASAH1, BACH2, RASD1, GPX3, DEK, SEC31A, ISYNA1, TMEM178A, TMEM259, ATP6V1G1, NETO2, TMEM74, SMARCAD1, MPST, PLP1, ARPC1B, GAD1, MRPL38, PPDPF, NDUFB9, RORA, ADD3, FGFR1, MEIS2, PIMREG, RBIS, LSM3, SAXO6, CHIC2, SLC10A4, LNPK, FZD8, MMD, DYNLRB1, PRRC2A, ADH5, KMT2A, CEBPG, EZR, HNRNPM, GRID2, CCNB2, BTG3, GOLIM4, ACIN1, GAREM1, NPEPPS, SDCBP, FBXL17, SQSTM1, HLA-E, C18orf32, MYO6, NTM, CCDC82, MT-ND3, TSC22D3, TAX1BP3, DKK3, NFIX, NOP10, NPTX1, SDAD1, SEM1, PRKX, ZNF48, PPP1R15A, ELAVL2, CDK2AP1, BMS1, SOX3, MAP3K13, NEGR1, ACTB, CDT1, MAPK10, VPS36, ARHGDIA, KLHDC8A, SLC7A11, PDPN, MLLT3, DHX36, RND3, RPL38, TLE1, DUS1L, RAP1B, ARLN, KNOP1, BAZ1A, TPI1, IQGAP2, EMC10, SLC3A2, ROCK2, DRAXIN, CKB, H2AX, SEZ6, ARNT2, ADAMTS3, FKBP10, DLG1, SCG2, GSX2, FJX1, NIPSNAP1, PKM, OSGEP, ZIC2, CDCA7, CDKL2, BST2, B2M, LRP10, NRXN1, MYL6, METRN, GNAQ, MRFAP1, CALU, NFE2L2, ATF3, ZNF704, RPL7L1, PSRC1, SRGAP3, POU3F1, EXOSC4, ENO2, TNPO1, BTBD8, IER5L, STOX2, BRD7, WDR45B, SNRPD1, FOS, MT-CYB, NDN, DUSP4, USP3, WDR18, DIPK2A, NME4, GLI3, GSN, SNRPA, CEP78, STT3B, FAM181B, EIF4A1, OXA1L, HOPX, LIX1, DPYSL3, DNAJC7, TTYH1, TRAPPC4, PNKP, XRN2, HMGB1, SAP30, HEY1, LUC7L, PAK1, CDH4, EFHD1, MAP3K20, ATP6V0E1, CRB2, POLD2, MRPL4, GRIA2, FABP5, RRP9, CNTNAP2, DUSP14, CNTLN, GNB2, EXOSC5, OSER1, DBN1, NAP1L3, P4HA1, PCBD1, LCORL, CEP63, IGFBPL1, MSRA, EPRS1, ZEB2, TFAM, HSPD1, PSMD10, CDKN1B, IVNS1ABP, SMARCA4, CD200, OLFM2, CD24, SSTR2, GNAS, HM13, GNAO1, SCG5, KRT10, DLL3, GPR22, ADAMTS9, RBFOX3, TMED3, SRSF3, SMCHD1, SFT2D3, BTG1, RPRM, FOXG1, AFDN, SRRM4, TOMM5, EFNB2, MGST3, ATP1A2, ZBTB18, CTCF, ST3GAL1, VKORC1, MESD, IMPDH2, EFEMP2, INTU, PARP1, PDK3, TMEM67, PSPC1, ROMO1, TM2D3, DDX3X, DCC, SLA, TRIQK, UBXN1, RNASEH2C, RNPS1, PYCR1, IGDCC3, OPCML, PIM3, COL9A3, STAT3, CUL1, THOC6, PREX1, POLR1D, STOX1, PHC2, HSPA1A, TRIM2, RPL21, BICD1, TM2D1, PALMD, MZT2A, ALDOA, RAB3GAP2, FAM162A, NSMCE3, SLC16A3, CNOT2, PEG10, LRRC4B, GRIP2, DUSP8, MSH6, CTBP1, JUND, UBE2D1, EPHB1, EIF3E, HMGCR, PSPH, FAT3, HMGN2, PPA1, HMG20B, FSCN1, ID1, SPRY1, SOX2, ZFP36L1, IGFBP2, LMO7, BEND5, VCAN, MCRIP1, UBA1, DHX9

Column: 41467_2025_61184_MOESM6_ESM.xlsx-overlap_with_primary_by_cell-Gene
Genes (76): ANKRD12, WWTR1, NGEF, NIPA2, GAREM1, UBE3A, CNKSR2, CORO2B, HERC2, ADGRB2, MACROD2, LCORL, RGS6, ARK2C, SLITRK5, ZFPM2, MMD, MARCKS, AKAP12, ARNT2, ARC, SAMD4A, DPYSL3, FAM199X, HSPA1B, BCL11B, NRN1, POLR2J3, LMO3, FAM107A, CIRBP, RAB31, MTPN, NIPA1, SSBP2, EIF1AX, HSPA1A, BCL11A, TSC22D3, ST3GAL1, PCDH10, PPM1K, SEPTIN9, KLHL29, SNCB, SFPQ, APBA2, BRINP1, UNC5A, CACNG8, NSMCE3, GABRB3, CYFIP1, SH3GL3, BACH2, GSE1, ADGRV1, AFDN, SLC5A3, NFIA, PINK1, SCG2, AFF3, KHDRBS3, RBFOX3, GPM6B, NTM, LGALS3, EPS8, DOK6, NR2F1, SYNDIG1, HECW1, TJP1, PRKCA, TRPM3

Column: 41467_2025_61184_MOESM7_ESM.xlsx-bulk_vs_pseudobulk-gene
Genes (381): UBR2, ERFL, ANKRD22, SLX4, PTH2R, COX7A1, SMOC2, TRPC3, RNF114, COG7, KLC3, MUSTN1, MRPS25, MARK3, TRIM22, SH3PXD2B, RPH3A, FCRL4, SPRY4, TICAM2, ATRN, UTP15, CLEC14A, NIPA1, JCAD, GJA5, UBXN10, FHL2, RAB21, GJB5, SEC16B, ARC, LRP8, CCDC141, C6orf141, CDKL1, CA4, CTPS1, GEN1, KLF10, GZMA, SEZ6, TJP3, IHO1, COXFA4L2, GRK7, CRIP1, FAM241A, TRIB2, CAVIN3, RBBP4, SDHD, AIDA, PRAP1, SNRNP48, CSNK1A1, N4BP3, ZNF10, PLXDC1, KLF5, IL36R, STON1-GTF2A1L, PER2, SDR42E2, SMIM10, SLC16A6, CWF19L1, CALCOCO2, MYPN, LRTM2, ATP4A, ALPL, NHERF2, ERCC1, DCAF13, CRYZ, DMKN, ASB9, FAM78A, SLC26A7, KCNG2, ABCG2, HMOX1, CFAP92, ST8SIA2, MPEG1, MIA, DELE1, CORO6, P2RX6, TTC32, ERMAP, FKBP5, SFT2D2, RPS10-NUDT3, TECTA, PLAC1, SERPINA1, NIT2, LIMD2, GPR19, PML, BDH1, ASAP3, ADRA1B, FPR1, RCBTB2, ZNF354A, ADCY10, SEL1L2, SOCS3, ZCCHC8, CALHM1, ACOT12, COQ2, CRH, WFDC10A, DNAJC28, ZNF641, ASTE1, THPO, STAT3, LIPH, ARNT2, DDIT4, CCPG1, TPO, SLC39A2, RPS6KL1, CBARP, SEC24A, C10orf67, HCRTR1, F8, MPPE1, MFSD11, COX4I2, NR4A3, REM1, CRACR2B, ANKRD55, ADAT2, TGFBR1, EFCAB3, PIM1, ITM2A, SOHLH1, SH3BP1, KIF9, LIF, SLCO2A1, INPP5J, IGSF21, EPHB3, HSPA12B, TNPO3, NUFIP2, TCEA3, HTR3B, PRPF3, ADAMTS8, THBS3, FAM133A, DTD1, MAFK, CYP1A1, UBE2H, CD93, SLC4A5, C17orf67, ECM2, GTSE1, LTA, HDC, BNIP3L, HTR6, C8orf89, PSTPIP2, RGSL1, CALHM2, KCNIP3, CCND1, IL17REL, MVP, DAGLA, GAR1, TARBP1, DDB2, PDE10A, SLC25A2, ATG16L1, CHRNE, ETV5, RAB17, ALKAL2, PADI4, IFI27, RIOK1, CD320, RPS6KA5, DHRS11, SH2D1B, POLR3B, LZTS1, VASH1, DNPEP, TBC1D14, CCNJ, TWIST2, HRH4, CLIC3, IL21R, GEMIN7, TRIM27, EFR3B, ARHGAP11B, EGR2, FRMD6, CCRL2, LVRN, KCNN2, CORIN, SYCE1L, ADGRA2, TNFRSF4, ATP1A4, RIOK3, LIMK2, L3MBTL1, RGN, IL33R, HIGD1B, KCNK1, CATSPERZ, TRAF6, RNF112, MPP3, CDH22, GPA33, ITIH5, PIWIL2, SPON2, ZYX, KMO, IST1, DPM1, TENT4B, NLRP3, ECE1, CCDC89, PPP1R3B, ESPNL, NIPA2, FZD10, UBA3, GPER1, SNX31, MAP10, TLX2, SYT12, EDN3, PXMP2, SLC25A15, ABCD4, HERC2, BFSP1, MTHFD2, MORC4, PHC1, ATAD3C, DUOXA1, SPATA2L, PLSCR2, VIT, CD8B2, CYP27C1, MDH1B, UBE3A, FYB2, BATF, ACY3, ABCC12, ITGB3, RILP, RBBP8NL, NKX6-1, SLC8A3, TAMALIN, TNIP2, MSC, EXOC3L4, RAMP2, NCAPD3, KRT78, NPC1L1, INO80C, LEPR, BACE2, ZC2HC1B, TTC24, GPAT3, TBX19, ISM1, SPRED2, KLRD1, VIP, CYFIP1, SLC25A45, TDG, KRT7, SLC11A1, TESC, WNT7A, GPR149, LBH, MGAM, FBLN7, GRIFIN, NIBAN1, PLA2G2C, TYW5, SCN5A, FXR1, GRM2, SLC38A5, CD244, CASC3, KLRB1, GJB3, GUCA1B, MFSD2B, NCOR1, RNF149, UCK2, AQP9, TLCD3A, LSR, CD34, GALNTL5, SPRED3, KAZALD1, HAMP, ARSL, MPL, ZNF680, NKAIN1, SERPINA3, THEM6, NUSAP1, SLC2A12, PCBP3, DYNLT5, RGS5, PLCH2, STRA6, OMD, BCL6, CFAP300, PTGDR2, MALSU1, DUSP4, PRKAB2, SHC3, ADGRA1, ADNP2, GFM1, OR10A4, MAP3K8, RASGRF1, ZNF239, SPR, ST6GALNAC1, MRPL33, INTS2, A2M, ABHD11, CXXC4, NNMT, FOXD1, FAF2, C1S

Column: 41467_2025_61184_MOESM7_ESM.xlsx-bulk_vs_pseudobulk-gene_1
Genes (239): UBE3A, TBC1D14, RNF112, SOCS3, CRYZ, MAP3K8, SLC39A2, UBE2H, TRIB2, TYW5, STON1-GTF2A1L, ETV5, NIT2, RAMP2, CLEC14A, GTSE1, RGS5, REM1, HMOX1, ZNF680, PTH2R, IGSF21, MDH1B, N4BP3, CALHM1, ABCG2, ITGB3, LRTM2, EGR2, P2RX6, RPH3A, GRM2, PRPF3, CXXC4, SPR, NIPA2, MVP, INPP5J, CD320, MORC4, TCEA3, KCNN2, SLC2A12, PML, ITIH5, COX7A1, ECE1, TJP3, SLC25A15, HAMP, MPL, HCRTR1, RAB21, BACE2, BNIP3L, TRIM27, TARBP1, ABHD11, SFT2D2, NHERF2, TESC, CCDC141, ATP1A4, HSPA12B, UBXN10, ZNF239, ASAP3, CRH, CA4, FAM133A, THBS3, NUSAP1, PDE10A, HERC2, GJB3, CYP27C1, SH3PXD2B, SCN5A, ZNF354A, KAZALD1, CD93, VASH1, ABCC12, SMOC2, TTC32, PER2, WNT7A, ABCD4, TBX19, MRPL33, SYT12, TNPO3, SLX4, GUCA1B, ADCY10, SPRED3, UTP15, ANKRD22, VIT, BATF, SNRNP48, SLC38A5, ERCC1, LSR, LBH, KIF9, PPP1R3B, PRAP1, MYPN, CD34, PTGDR2, SERPINA3, MRPS25, LEPR, AIDA, VIP, ATRN, CORO6, POLR3B, MARK3, KCNK1, SOHLH1, DNAJC28, NLRP3, SEC24A, KLRD1, CCPG1, CTPS1, RPS6KL1, SEC16B, PRKAB2, MTHFD2, FBLN7, SLC26A7, GJB5, IL36R, TRIM22, ITM2A, ST6GALNAC1, DTD1, RIOK3, ANKRD55, HTR3B, PIWIL2, GPR149, SPON2, IL17REL, LIF, MGAM, GEMIN7, KCNIP3, HRH4, LIMK2, TGFBR1, MPEG1, BDH1, ARC, KLC3, DCAF13, DNPEP, ISM1, CDH22, COXFA4L2, DAGLA, DYNLT5, ACY3, ALPL, IST1, UBR2, TRPC3, ADAT2, SLC16A6, ZNF641, BCL6, TRAF6, SNX31, BFSP1, FXR1, KLF10, SPATA2L, STAT3, LZTS1, FZD10, C1S, CALHM2, CD244, RASGRF1, ATG16L1, OMD, PIM1, FHL2, IL21R, GEN1, FRMD6, KMO, THEM6, NUFIP2, FAM78A, NPC1L1, MAP10, CORIN, ATP4A, CALCOCO2, CCDC89, ADNP2, TECTA, EDN3, CFAP92, AQP9, GFM1, SLC25A2, LRP8, FPR1, F8, SERPINA1, RIOK1, ADAMTS8, DDIT4, TAMALIN, TNIP2, HIGD1B, RILP, RNF114, C17orf67, SLC8A3, NIPA1, PLXDC1, TDG, SLC11A1, MPPE1, UCK2, INO80C, SPRY4, GALNTL5, DDB2, SLC25A45, DUSP4, IL33R, ASTE1
